Paper: PMC8415371
Gene lists read by software from the paper's tables and supplementary files (Rummagene). Names were converted to human gene symbols, whatever the organism studied; row order is not kept.

Column: supp_gr.275168.120_Supplemental_Data_1.xlsx-12C-sample
Caption: Supplemental Material
Genes (7): F10, F5, F9, F7, F3, ATP5PF, F8
